Source: Rummagene, which extracts columns of genes from supplementary tables. Genes are given as human symbols even where the study used another organism, and not in the table's order.

Genes (10): FGF1 INS MC4R POMC IRS1 INSR LEP IRS2 IGF1 PCSK1
Column: 1471-2105-10-205.nxml--Unnamed_1
Caption: The 10 most frequent genes in the 1**8**  The 10 most frequent genes in the 188 extracted modules associated with the metabolic syndromeGeneINSLEPPOMCPCSK1IRS2IGF1INSRIRS1MC4RFGF1

Genes (13): BAK1 AKT1 BMPR1A CASP10 CASP8 ACVRL1 A2M APC BMAL1 ABL1 AGRP APAF1 BAX
Column: 1471-2105-10-205.nxml--Gene_pair
Caption: The 10 most frequent genes in the 1**8**  The 10 most frequent genes in the 188 extracted modules associated with the metabolic syndromeGeneINSLEPPOMCPCSK1IRS2IGF1INSRIRS1MC4RFGF1

Genes (15): TGFBR2 BAX TGFB1 BCR CASP10 CFLAR CASP9 AXIN2 MC3R CLOCK FADD APOE CHUK BCL2L1 BMPR1B
Column: 1471-2105-10-205.nxml--Unnamed_4
Caption: The 10 most frequent genes in the 1**8**  The 10 most frequent genes in the 188 extracted modules associated with the metabolic syndromeGeneINSLEPPOMCPCSK1IRS2IGF1INSRIRS1MC4RFGF1

Paper: PMC2721841
